Source: Rummagene, which extracts columns of genes from supplementary tables. Genes are given as human symbols even where the study used another organism, and not in the table's order.

Genes (6): C3 C4A C5 C6 C7 C9
Column: mmc4.xlsx-Food_Items_All-Food_Group_Code

Paper: PMC13812609
